Paper: PMC6784057
Source: Rummagene, which extracts columns of genes from supplementary tables. Genes are given as human symbols even where the study used another organism, and not in the table's order.

Column: biology-08-00053.nxml--Accession_Number
Caption: revealed that the uppermost band in the HTG sample was also enriched with albumin (**Table 1**)  Proteomic Analysis of HTG Pooled Human Plasma ALB and HDL BandsALBUAPOA1VTDBTHRBITIH2SAA1APOA2AFAMCLUSA1ATHPTAPOC3VTNCANT3APOEA1BGAMBPPON1SAA4CERUKNG1RET4FETUAAPOA4APOC2APODTTHYFA10
Genes (19): APOA1 APOD A1BG APOE SLC25A6 PON1 APOA4 APOC2 APOA2 APOC3 SERPINA1 KNG1 MRS2 AHSG SAA1 AMBP SAA4 ITIH2 THRB
